Paper: PMC7326148
Source: Rummagene, which extracts columns of genes from supplementary tables. Genes are given as human symbols even where the study used another organism, and not in the table's order.

Column: fimmu-11-01002.nxml--Genes
Caption: Biodyne in QuantStudio 3 Real-Time PCR System (Applied Biosystems). The primers are listed in **Table 1**  List of primer sequences used in qPCRIL-6BECN1ATG5LC3BSQSTM1LAMP2PINK1PRKNCOL1A1COL3A1COL5A1FN1ACTA218s
Genes (13): ACTA2 COL3A1 PINK1 IL6 PRKN COL1A1 COL5A1 BECN1 FN1 ATG5 SQSTM1 MAP1LC3B LAMP2
